Paper: PMC11877105
Gene lists read by software from the paper's tables and supplementary files (Rummagene). Names were converted to human gene symbols, whatever the organism studied; row order is not kept.

Column: thorax-80-2.nxml-Table_3-Gene_ID
Genes (15): BPGM, ENO2, G6PD, GPI, HK2, LDHA, PFKM, PGAM1, PGK1, PGLS, PHGDH, PKM, SLC16A3, SLC2A1, TPI1
